Paper: PMC5458286
Gene lists read by software from the paper's tables and supplementary files (Rummagene). Names were converted to human gene symbols, whatever the organism studied; row order is not kept.

Column: oncotarget-08-32309.nxml--MMP_types
Caption: features and results of the appropriate articles are listed in Table 1 and Table **2**  HRs and 95% CIs of patient survival or cancer progression relating to MMPs expression in eligible studiesLow expressionMMP11MMP2MMP7MMP9MMP1MMP3MMP8MMP14
Genes (8): MMP1 MMP11 MMP14 MMP2 MMP3 MMP7 MMP8 MMP9
